Paper: PMC10766198
Source: Rummagene, which extracts columns of genes from supplementary tables. Genes are given as human symbols even where the study used another organism, and not in the table's order.

Column: MOL2-18-44-s004.xlsx-ame-Unnamed_3
Caption: discovered many EMT/stemness‐related TF motifs significantly enriched for the rescued ATAC‐seq peak set (Table **S7**)  Table S7. MEME motif search results from the differential ATAC‐seq analysis  Click here for additional data file
Genes (209): ALX3 ARGFX ATF4 BACH1 BACH2 BARHL1 BARHL2 BARX1 BARX2 BATF BATF3 BHLHA15 BHLHE22 BNC2 BSX CDX1 CDX2 CDX4 CEBPA CEBPB CEBPD CEBPE CEBPG CREB1 DBP DLX1 DLX6 DMRTA1 DMRTA2 DMRTC2 DRGX DUX4 DUXA EMX1 EMX2 EN1 EN2 ESX1 EVX1 EVX2 FOS FOSL1 FOSL2 FOXA1 FOXA2 FOXA3 FOXB1 FOXC1 FOXC2 FOXD1 FOXD2 FOXD3 FOXE1 FOXF2 FOXG1 FOXI1 FOXK1 FOXK2 FOXL1 FOXN3 FOXO4 FOXO6 FOXP1 FOXP2 FOXP3 GATA1 GATA2 GATA4 GATA6 GBX1 GBX2 GFI1 GSC GSC2 GSX1 GSX2 HESX1 HLF HOXA1 HOXA10 HOXA2 HOXA4 HOXA5 HOXA6 HOXA7 HOXA9 HOXB13 HOXB2 HOXB3 HOXB4 HOXB5 HOXB6 HOXB7 HOXB8 HOXB9 HOXC10 HOXC12 HOXC13 HOXC4 HOXC8 HOXC9 HOXD10 HOXD11 HOXD12 HOXD4 HOXD8 HOXD9 ISL2 ISX JDP2 JUN JUNB JUND LBX2 LHX2 LHX5 LHX9 LIN54 MAFF MAFK MEF2A MEF2C MEIS1 MEIS2 MEOX1 MEOX2 MIXL1 MNX1 MSX1 MSX2 MXI1 MYF6 NEUROG2 NFATC3 NFATC4 NFE2 NFIL3 NFKB2 NKX2-5 NKX6-1 NKX6-2 NKX6-3 NOTO NR1I3 NR4A1 OLIG1 OLIG2 OLIG3 ONECUT1 OTX1 OTX2 PAX4 PBX1 PBX2 PDX1 PHOX2A PHOX2B PITX1 PITX2 PITX3 POU1F1 POU2F1 POU2F2 POU2F3 POU3F1 POU3F2 POU3F3 POU3F4 POU4F1 POU4F3 POU5F1 POU5F1B POU6F1 POU6F2 PRDM1 PROP1 PRRX1 PRRX2 RAX RAX2 REL RELA RUNX2 RUNX3 SATB1 SHOX SOX13 SOX15 SOX18 SOX2 SOX4 SOX8 SOX9 SPIC SRY TBP TCF21 TCF7 TEF TLX2 TRPS1 UNCX VAX1 VAX2 VSX1 VSX2 ZIM3 ZNF354A ZNF384

Column: MOL2-18-44-s005.xlsx-RPTEC_NABA_pathway-Supplemental_Table_S6_Expression_data_for_RPTEC_WT_SETD2_KO_and_rescue_for_the_NABA_secreted_factors_pathway
Caption: for secreted factors characterized by cytokines, chemokines, and growth factor‐related genes (Fig. 4A,B; Table **S6**)  Table S6. Expression data for RPTEC WT, SETD2 KO, and rescue for the NABA‐secreted factors pathway  Click here for additional data file
Genes (73): ANGPT1 ANGPT2 ANGPTL4 BRINP2 C1QTNF9B CBLN2 CCL11 CCL2 CCL20 CCL24 CCL3 CCL4 CHRD CHRDL1 CRHBP CSF2 CSF3 CXCL1 CXCL10 CXCL11 CXCL12 CXCL2 CXCL3 CXCL5 CXCL6 CXCL8 CXCL9 EDA EREG FGF1 FGF12 FGF18 FGF20 FGF7 FGF9 FGFBP2 FRZB FST GDNF IFNA5 IFNB1 IFNW1 IGF2 IL10 IL12B IL13 IL1A IL1B IL1RN IL24 IL34 IL36G IL6 INHBE LTA MEGF10 MSTN NODAL OSM S100P SFRP4 SHH TCHH TGFB2 TNFSF13B TNFSF14 TNFSF15 TNFSF18 TNFSF4 TPO WNT2 WNT4 WNT9A

Column: MOL2-18-44-s001.xlsx-Individual_motifs-Unnamed_1
Caption: the top 10% of all TFs with increased differential binding scores (Fig. S7A, Table **S8**)  Table S8. RPTEC SETD2‐mutant vs WT differential binding score and p‐value output from TOBIAS analysis of ATAC‐seq data  Click here for additional data file
Genes (590): ALX3 ARGFX ARNT2 ASCL1 ATF2 ATF3 ATF4 ATF6 ATF7 ATOH7 BACH1 BACH2 BARHL1 BARHL2 BARX1 BARX2 BATF BATF3 BCL6 BCL6B BHLHA15 BHLHE22 BHLHE23 BHLHE40 BHLHE41 BNC2 BSX CDX1 CDX2 CDX4 CEBPA CEBPB CEBPD CEBPE CEBPG CLOCK CREB1 CREB3 CREB3L1 CREB3L4 CREM CTCF CTCFL CUX1 CUX2 DBP DLX1 DLX6 DMRT3 DMRTA1 DMRTA2 DMRTC2 DPRX DRGX DUX4 DUXA E2F1 E2F2 E2F3 E2F4 E2F6 E2F7 E2F8 EBF1 EBF3 EGR1 EGR2 EGR3 EGR4 EHF ELF1 ELF2 ELF3 ELF4 ELK1 ELK3 ELK4 EMX1 EMX2 EN1 EN2 EOMES ERF ESR1 ESR2 ESRRA ESRRB ESX1 ETS1 ETS2 ETV1 ETV2 ETV3 ETV4 ETV5 ETV6 ETV7 EVX1 EVX2 FERD3L FEV FIGLA FLI1 FOS FOSL1 FOSL2 FOXA1 FOXA2 FOXA3 FOXB1 FOXC1 FOXC2 FOXD1 FOXD2 FOXD3 FOXE1 FOXF2 FOXG1 FOXH1 FOXI1 FOXK1 FOXK2 FOXL1 FOXN3 FOXO4 FOXO6 FOXP1 FOXP2 FOXP3 GABPA GATA1 GATA2 GATA4 GATA5 GATA6 GBX1 GBX2 GCM1 GCM2 GFI1 GLI3 GLIS1 GLIS2 GLIS3 GMEB2 GRHL1 GRHL2 GSC GSC2 GSX1 GSX2 HAND2 HES1 HES2 HES5 HES6 HES7 HESX1 HEY1 HEY2 HIC2 HIF1A HINFP HLF HMBOX1 HNF1A HNF1B HNF4A HNF4G HOXA1 HOXA10 HOXA2 HOXA4 HOXA5 HOXA6 HOXA7 HOXA9 HOXB13 HOXB2 HOXB3 HOXB4 HOXB5 HOXB6 HOXB7 HOXB8 HOXB9 HOXC10 HOXC11 HOXC12 HOXC13 HOXC4 HOXC8 HOXC9 HOXD10 HOXD11 HOXD12 HOXD3 HOXD4 HOXD8 HOXD9 HSF1 HSF2 HSF4 IKZF1 INSM1 IRF2 IRF3 IRF4 IRF5 IRF6 IRF7 IRF8 IRF9 ISL2 ISX JDP2 JUN JUNB JUND KLF1 KLF10 KLF11 KLF12 KLF13 KLF14 KLF15 KLF16 KLF17 KLF2 KLF3 KLF4 KLF5 KLF6 KLF7 KLF9 LBX1 LBX2 LHX2 LHX5 LHX6 LHX9 LIN54 LMX1A LMX1B MAF MAFA MAFF MAFK MAX MAZ MEF2A MEF2B MEF2C MEF2D MEIS1 MEIS2 MEIS3 MEOX1 MEOX2 MGA MITF MIXL1 MLX MLXIPL MNT MNX1 MSANTD3 MSC MSX1 MSX2 MTF1 MXI1 MYB MYBL1 MYBL2 MYC MYCN MYF5 MYF6 MYOD1 MYOG MZF1 NEUROD1 NEUROG1 NEUROG2 NFATC3 NFATC4 NFE2 NFIA NFIB NFIC NFIL3 NFIX NFKB1 NFKB2 NFYA NFYB NFYC NHLH1 NHLH2 NKX2-2 NKX2-3 NKX2-4 NKX2-5 NKX2-8 NKX6-1 NKX6-2 NKX6-3 NOTO NR1D1 NR1D2 NR1I2 NR1I3 NR2C1 NR2C2 NR2F1 NR2F2 NR2F6 NR3C1 NR3C2 NR4A1 NR4A2 NR5A1 NR6A1 NRL OLIG1 OLIG2 OLIG3 ONECUT1 ONECUT2 ONECUT3 OSR1 OSR2 OTX1 OTX2 OVOL1 OVOL2 PATZ1 PAX1 PAX2 PAX3 PAX4 PAX5 PAX6 PAX9 PBX1 PBX2 PBX3 PDX1 PHOX2A PHOX2B PITX1 PITX2 PITX3 PKNOX1 PKNOX2 PLAG1 PLAGL2 POU1F1 POU2F1 POU2F2 POU2F3 POU3F1 POU3F2 POU3F3 POU3F4 POU4F1 POU4F2 POU4F3 POU5F1 POU5F1B POU6F1 POU6F2 PPARD PPARG PRDM1 PRDM9 PROP1 PROX1 PRRX1 PRRX2 RARA RARB RARG RAX RAX2 RBPJ REL RELA RELB REST RFX1 RFX2 RFX3 RFX4 RFX5 RFX7 RHOXF1 RORA RORB RORC RREB1 RUNX2 RUNX3 RXRB RXRG SATB1 SCRT1 SCRT2 SHOX SIX1 SIX2 SMAD2 SMAD3 SMAD5 SNAI1 SNAI2 SNAI3 SOHLH2 SOX10 SOX12 SOX13 SOX14 SOX15 SOX18 SOX2 SOX21 SOX4 SOX8 SOX9 SP1 SP2 SP3 SP4 SP5 SP8 SP9 SPDEF SPIB SPIC SREBF1 SREBF2 SRF SRY STAT1 STAT3 TBP TBR1 TBX1 TBX15 TBX18 TBX19 TBX2 TBX20 TBX21 TBX3 TBX4 TBX5 TBXT TCF12 TCF21 TCF3 TCF4 TCF7 TCF7L1 TCF7L2 TCFL5 TEAD1 TEAD2 TEAD3 TEAD4 TEF TFAP2A TFAP2B TFAP2C TFAP2E TFAP4 TFCP2 TFDP1 TFE3 TFEB TFEC TGIF1 TGIF2 TGIF2LX TGIF2LY THAP1 THRA THRB TLX2 TP53 TP63 TP73 TRPS1 TWIST1 UNCX USF1 USF2 VAX1 VAX2 VENTX VEZF1 VSX1 VSX2 XBP1 YY2 ZBED1 ZBED2 ZBTB12 ZBTB14 ZBTB18 ZBTB26 ZBTB32 ZBTB33 ZBTB6 ZBTB7A ZBTB7B ZBTB7C ZEB1 ZFP14 ZFP42 ZFP57 ZIC1 ZIC4 ZIC5 ZIM3 ZKSCAN1 ZKSCAN3 ZKSCAN5 ZNF135 ZNF136 ZNF140 ZNF143 ZNF148 ZNF16 ZNF189 ZNF211 ZNF214 ZNF24 ZNF257 ZNF263 ZNF274 ZNF281 ZNF282 ZNF317 ZNF320 ZNF324 ZNF331 ZNF341 ZNF343 ZNF354A ZNF354C ZNF382 ZNF384 ZNF410 ZNF416 ZNF417 ZNF418 ZNF449 ZNF454 ZNF460 ZNF528 ZNF530 ZNF549 ZNF574 ZNF582 ZNF610 ZNF652 ZNF667 ZNF669 ZNF675 ZNF680 ZNF682 ZNF684 ZNF692 ZNF701 ZNF707 ZNF708 ZNF740 ZNF75D ZNF76 ZNF768 ZNF784 ZNF8 ZNF816 ZNF85 ZNF93 ZSCAN29 ZSCAN31 ZSCAN4

Column: MOL2-18-44-s003.xlsx-Sheet1-Supplemental_Table_S1_Primer_sequences
Caption: one‐way ANOVA is used for statistical analysis. The primer sequences are shown in Table **S1**  Table S1. Primer sequences  Click here for additional data file
Genes (20): B2M CDH1 CITED1 DLG1 MMP2 MUC1 PATJ PRRX1 RPL13A RPL30 SALL1 SIX2 SNAI1 SNAI2 SOX2 TJP1 TWIST1 WNT4 ZEB1 ZEB2
